Source: Rummagene, which extracts columns of genes from supplementary tables. Genes are given as human symbols even where the study used another organism, and not in the table's order.

Genes (9): C3, C4A, CD1A, CD4, F3, F7, F8, SLC10A4, SLC25A5
Column: brainsci-13-00351.nxml--Unnamed_1
Caption: –0.16, p < 0.05; and r = –0.16, p < 0.05, respectively (Appendix A, **Table A1**)  The correlations between BDI-II, BAI, and z-scores in the MDD groupFzF3F4F7F8CzC3C4PzP3P4T3T4T5T6O1O2

Paper: PMC9954681
